Source: Rummagene, which extracts columns of genes from supplementary tables. Genes are given as human symbols even where the study used another organism, and not in the table's order.

Genes (178): ARNT2, ATF4, BCL6, BCOR, BHLHE40, C5, CBFB, CBX5, CCL11, CCL2, CCL20, CCL5, CCND1, CD40LG, CEBPA, CEBPB, CITED2, CREB1, CRH, CSF1, CSF2, CSF3, CTNNB1, CXCL12, CXCL8, E2F1, EBF4, EBI3, EDN1, EGR1, EGR2, EHF, ELF4, ELK1, EP300, EPAS1, ETS1, ETV3, ETV6, ETV7, FOXA2, FOXC1, FOXL2, FOXM1, GATA2, GFI1, GMNN, HIF1A, HIF3A, HIVEP1, HMG20A, HMGB1, HOXB4, IFI16, IFNA10, IFNA14, IFNA16, IFNA2, IFNA21, IFNA4, IFNA5, IFNA6, IFNA7, IFNA8, IFNB1, IFNE, IFNG, IFNK, IFNL1, IFNL4, IKZF1, IKZF2, IKZF3, IL12B, IL15, IL17A, IL18, IL1A, IL1B, IL1RN, IL2, IL21, IL22, IL27, IL3, IL32, IL36G, IL4, IL5, IL6, IL7, IRF1, IRF2BP2, IRF3, IRF5, IRF7, IRF9, JARID2, JUN, JUNB, KDM3A, KLF6, KLF7, LIF, MAML1, MED1, MITF, MSC, MYBL2, NCOA3, NCOR1, NFAT5, NFATC1, NFATC2, NFKB1, NFKB2, NFKBIA, NFYA, NKX2-3, NONO, NOSTRIN, NOTCH1, NOTCH3, NPM1, NUPR1, OSM, PLAG1, PML, POU2AF1, POU2F2, POU5F1, PPRC1, PRDM1, PRDM16, PRL, RB1, RBL1, RBPJ, REL, RELA, SIRT1, SIX5, SMARCA4, SMARCB1, SOX1, SOX3, SP1, SPI1, SPP1, SREBF1, STAT1, STAT2, STAT3, STAT4, TBX3, TCF7L2, TEAD2, TEAD3, TEAD4, THPO, TIMP1, TNF, TNFSF11, TNFSF12, TNFSF14, TNFSF15, TP53, TP63, TRIM24, TWIST1, USF1, WBP2, WNT3A, WT1, YBX1, ZBTB10, ZFP36, ZNF750
Column: qiaf090_supplementary_data.docx-0-Upstream_Regulator

Genes (90): BHLHE40, C5, CBX5, CCL11, CCL5, CD40LG, CEBPA, CITED2, CSF1, CSF3, CTNNB1, EP300, EPAS1, ESX1, ETV3, ETV6, FOXA2, FOXC1, GATA1, HIF1A, HMG20A, HMGB1, ID2, IFI16, IFNA2, IFNA4, IFNB1, IFNE, IFNG, IFNK, IFNL1, IFNL4, IKZF1, IKZF3, IL17A, IL18, IL1A, IL1B, IL1RN, IL2, IL21, IL24, IL27, IL33, IL36G, IL6, IL7, IRF1, IRF3, IRF4, IRF5, IRF7, IRF9, JUNB, KLF6, KLF7, MSC, MYBL2, NFATC2, NFKB2, NKX2-3, NONO, NOTCH3, NPM1, OSM, PML, PPARGC1A, PPRC1, PRDM1, PRDM16, PRL, RELA, SIRT1, SMARCB1, SNAI2, SP1, SPI1, STAT1, STAT2, TCF7L2, THPO, TIMP1, TNF, TRIM24, TWIST1, WBP2, WNT3A, YY1, ZBTB10, ZNF750
Column: qiaf090_supplementary_data.docx-1-Upstream_Regulator

Genes (24): ECSIT, ETV3, ETV6, FOXC1, GPS2, IRF1, IRF3, IRF7, KLF2, KLF6, MSC, NFAT5, NFIC, NFKB1, NONO, SMARCA4, STAT1, STAT3, STAT4, TCF7L2, TRIM24, TWIST1, WBP2, ZFP36
Column: qiaf090_supplementary_data.docx-4-Upstream_Regulator

Paper: PMC12210129
